Gene lists read by software from the paper's tables and supplementary files (Rummagene). Names were converted to human gene symbols, whatever the organism studied; row order is not kept.

Genes (8): EFNA1 TNFAIP3 TNFAIP8 PTX3 TNFAIP2 TNFAIP6 TNFAIP1 STEAP4
Column: ott-13-3303.nxml--Gene; ott-13-3303.nxml--Protein
Caption: for proteins that may be associated with each member of TNFAIPs through STRING database (**Table 4**)  Interacting Proteins in Members of TNFAIPsaTNFAIP1TNFAIP2TNFAIP3TNFAIP4TNFAIP5TNFAIP6TNFAIP8TNFAIP9

Genes (7): EFNA1 PTX3 TNFAIP8 TNFAIP6 TNFAIP3 STEAP4 TNFAIP2
Column: ott-13-3303.nxml--Alias

Genes (5): TNFAIP3 TNFAIP8 TNFAIP2 TNFAIP6 TNFAIP1
Column: ott-13-3303.nxml--Recommended_Named

Paper: PMC7182456
